Paper: PMC9527735
Gene lists read by software from the paper's tables and supplementary files (Rummagene). Names were converted to human gene symbols, whatever the organism studied; row order is not kept.

Column: 12906_2022_3738_MOESM1_ESM.xlsx-Table_S3-Common_Name
Caption: Firstly, we obtained the pharmacokinetics parameters of baicalin by TCMSP database [2**1**]  Additional file 1
Genes (44): F2R, MAPK1, TERT, XDH, CX3CL1, ANXA5, AKR1B1, MMP3, MPO, MMP8, IFNG, NOX4, VEGFA, CCL4, CASP3, PRKAA2, KDR, CCL11, CXCL12, CD44, TP53, PARP1, TNF, HIF1A, FOS, NFKB1, BSG, PTGS2, MMP9, EGFR, MYC, IL6, STAT3, SIRT1, NOS2, PPARGC1A, BCL2, AR, AKT1, MAPK14, IL4, IL1B, HMOX1, CASP1

Column: 12906_2022_Article_3738.nxml--The_target_gene
Caption: with the hub genes, and the binding energy to NOX4 is the strongest (Table **2**)  Results of molecular docking of hub target genes and baicalinNOX4IL6STAT3TNFMMP9
Genes (5): NOX4, IL6, MMP9, TNF, STAT3
